Gene lists read by software from the paper's tables and supplementary files (Rummagene). Names were converted to human gene symbols, whatever the organism studied; row order is not kept.

Genes (134): SFSWAP LPP SORCS2 RHEB PPP2R2D EXD3 MTOR OAS1 KAZN CTTN C1orf198 ATP10A NAV2 MCF2L UCK2 CAPZB AGXT TP73 DENND3 KCTD15 MYT1L GREB1 TTF2 FIG4 CDH4 BFSP1 TAGLN GRIK3 PRKCZ PLPP3 FOXK1 ILDR1 POU2F2 CD22 TXNRD3 HTR5A LRRN2 TDRD12 MFN2 CNBP ALPK2 HHAT ZBTB38 MAP2K2 PIEZO1 SPINT2 CPT1C SNAP47 GABRP PLPPR1 MICAL2 CHST8 PTPRN2 PAK4 MUC4 COL5A1 NGEF OAT FOXK2 MIGA2 PLEKHF1 NEURL3 BNIP3 TFAP2C RNF214 KCNJ12 TPCN2 NT5C1A NXN FIP1L1 MT2A LHX5 INO80 CTU1 PKP3 GRK5 TSHZ3 ST20-MTHFS SNX31 HES3 RASGRP4 CARD11 OPCML SIPA1L3 PDE4B SBNO2 C19orf84 TPO NBAS DVL1 PTDSS2 MEAK7 IQCK ATP9B CHCHD6 TNK2 HS6ST1 HIP1R PLOD1 FAM20C DPF1 SHANK2 TCERG1L NEK6 SLC41A3 AP2M1 SLC17A9 ZMYND8 C3 CEP72 RAI14 MRTO4 OAF ULK1 ACP7 PADI3 MT1B LPCAT1 MGLL CPPED1 ATF7IP2 CCNY AGAP3 ITPRIP CUL1 MUC2 TARS3 PCBP3 GARRE1 PEPD PRKCA ITGAV MXRA8 AJAP1
Column: 41467_2021_23237_MOESM15_ESM.xlsx-suplFigS8d-symbol

Paper: PMC8144607 (part 3 of 3)
